Paper: PMC7379192
Gene lists read by software from the paper's tables and supplementary files (Rummagene). Names were converted to human gene symbols, whatever the organism studied; row order is not kept.

Column: JCPP-60-585-s001.docx-9-Gene_Symbol
Caption: sets. The overlap between these data sets is shown by a Venn diagram in **Figure S1**  Appendix S1. Supplemental Methods. Figure S1. Study overview. Figure S2. Copy number variation (CNV) in the Williams syndrome (WS)‐critical region at 7q11.23. Figure S3. Gene expression in the Williams syndrome (WS)‐critical region at 7q11.23. Figure S4. Estimated blood cell heterogeneity. Figure S5. Receiver operating characteristic (ROC) curves. Figure S6. Evaluation by linear mixed‐effects model. Figure S7. Independent confirmation of the robustness of our weighted gene co‐expression network analysis (WGCNA) results. Figure S8. Gene expression profile overlap between Williams syndrome (WS) and autism spectrum disorder (ASD). Figure S9. Validation of the micro (mi)RNA expression profile in Williams syndrome (WS). Table S1. Demographic and clinical characteristics of the Williams syndrome (WS), autism spectrum disorder (ASD), and healthy control participants used for our (A) gene expression analysis, (B) RNA‐sequencing analysis, and (C) micro (mi)RNA expression analysis. Table S2. List of literature and Mouse Genome Informatics (MGI) resources for the specified categories of genes. Table S3. List of genes in each of the six modules in our weighted gene co‐expression network analysis (WGCNA). Table S4. List of the top 10 identified enriched biological process (BP) Gene Ontology terms for each module. Table S5. Differentially expressed miRNAs in Williams syndrome (WS) compared to controls using a (A) genome‐wide microarray analysis (false discovery rate (FDR) <0.05 and |fold change (FC)| >1.25) and (B) weighted gene co‐expression network analysis (WGCNA) of the MM7 module. Table S6. List of primers used in our (A) miRNA analysis, (B) SYBR green genomic quantitative PCR, and (C) Taqman probe‐based quantitative real‐time (qRT)‐PCR  Click here for additional data file
Genes (15): BAZ1B CCL26 HIP1 BCL7B GTF2I MLXIPL RFC2 TBL2 FZD9 CLIP2 GALNT17 ELN ABHD11 RCC1L CLDN4

Column: JCPP-60-585-s001.docx-10-Gene_Symbol
Genes (16): BANK1 BLNK BCL11A BAZ1B STX1A BCL7B GAPDH EIF4H MLXIPL PMEPA1 GTF2IRD1 RFC2 LIMK1 CLIP2 CD19 ELN
